Paper: PMC9772349 (part 5 of 5)
Gene lists read by software from the paper's tables and supplementary files (Rummagene). Names were converted to human gene symbols, whatever the organism studied; row order is not kept.

Column: 41467_2022_35388_MOESM10_ESM.xlsx-Venn_OPC-Unnamed_10
Caption: anatomic regions is shown in Venn diagrams for OLs (Fig. 6a and Supplementary Data **8**)  Supplementary Dataset 8
Genes (334): RPS6 RPL18 SLC32A1 YIF1A SCN4B SUSD5 ADGRL3 SRSF7 RCBTB1 EEF1E1 RDX KIF22 GCSH C9orf72 CHCHD7 SLC46A3 COA1 ABCB10 GRIK2 SNX8 SDHAF3 EXTL2 ZNF554 CORT LRP5 TTC23 DYNC1I1 GLDC PHKB PTPRG MICOS10 FGF14 SYNGR2 RNF212 GPNMB PHLPP1 DLG1 TMEM39A RNF7 ATE1 HNRNPC NFIA HTR4 SLC44A5 WASF1 CREBZF EPHA4 SH3D19 CD47 SELENOP PACC1 PEBP4 DYNC2LI1 CSMD1 CLEC7A NDUFA11 OLR1 CELF4 IPCEF1 CEP85L CXCL12 EPHX4 SAR1B RPS13 GPR37 NAV3 RPL19 DNM1L CD34 CLEC11A CHEK1 MTMR3 ALKBH3 PTPN4 DPP6 C1QL1 TTC39C WRN RPLP1 B2M DACH1 KCND2 BAX PPWD1 ZNF492 RPL32 SENP7 CDH1 CRLS1 STK38L PTPRD C1QB DNAJC15 RPL37 ST3GAL4 ZDHHC2 UNC13C TMEM154 ADAMTS4 STEAP1B PMF1 SERPINE2 SLC19A1 C3orf70 RPL10 CCDC50 NHSL1 DMD TNFRSF13C DDX10 THRAP3 SHROOM4 LRIG1 KLHL5 UBA52 HBA1 OPCML FAM110B KLRK1 COL4A1 RYR2 TIMP3 SCRG1 SCG3 SRA1 TIAL1 SHISA5 SOX5 RPS25 ISG15 AHI1 ZNF334 HNRNPR APH1B ZFAND4 NRXN1 ECHDC1 POC5 SH2B3 RBMX GAD1 TNFRSF21 TADA2A PIP4K2A KHDRBS3 TMEM185B PON2 PROS1 SPCS2 ZNF488 ZNRF1 SEC11A PHYHIP KCNB2 CNDP1 NDUFV1 PTPRZ1 TRIM44 HLA-A ZNF428 ABCA1 ARL16 PRICKLE1 ZNF620 ABCD3 HINT2 ICAM5 S100A1 S100A9 POU2F1 WIF1 TTC39B SV2C TRAM1L1 UGDH NME3 KCNJ16 CRIPT PRKCD RPS2 SPIN1 GJB1 EDF1 USP3 TPBG RPS15A OLIG1 RLBP1 GRID2 RNF125 HIGD2A LRRTM4 DPYD CYB5A LRRC8B SLC8A1 DBI TESPA1 ENAH SLAIN2 TMEM205 GPR176 FRAS1 ABCA5 SOX4 FSIP1 APOC1 RPL23A LRRK2 NR6A1 LMBRD1 VSTM5 FARSB AKAP7 SRCIN1 ZNF684 HEY1 FAU C1QL2 MRM1 DDX18 ADAT2 NT5C3B IL1RAPL1 LRP1B RPL35A NLGN1 RPL34 SKIDA1 MRPL32 WARS2 DNAJC24 DGCR8 RGS14 CCNYL1 RBX1 TESC TIMM10B OSBPL6 PALM2AKAP2 HIBADH KLHL33 TRAPPC1 GALK1 CYP7B1 MTX2 ABHD17C EDIL3 MMP16 CEP120 PDE10A DCC ZNF708 GPR88 ZNF462 ZNF875 LRRC4C GNPTAB HMGN3 SCMH1 EIF4G3 DIPK1C PPP1R1A SRP14 PFDN1 GMPS CHSY3 SEZ6L SLC37A4 VLDLR FCHSD2 FKBP2 PSMB2 RPS27 ANKRD10 LSAMP MPDU1 OTUB2 NEBL SSR3 RPL29 F3 RTTN ARGLU1 SYT6 RPL6 PSPC1 GPM6A ISCA2 RPL24 NKX6-2 ZNF711 ADISSP CPNE8 DDHD2 DROSHA ADAMTS3 DNAJC1 SEC14L5 COL9A1 SLC35F1 CYB561A3 SMCO4 MARCKSL1 IL33 VEGFB ATAD2B RNASE1 BLOC1S1 PANK1 ETFA ARHGAP28 TF COX11 LINGO3 ZFP2 FBXW4 RORA RPRM LNX1 XPO6 SNX7 ATP13A4 TDRD3 HBA2 SERTAD2 SLC5A11 DSCAM ERH BCAN CNPY2 SBF2 FJX1 NBPF19

Column: 41467_2022_35388_MOESM10_ESM.xlsx-Venn_OPC-Unnamed_11
Caption: anatomic regions is shown in Venn diagrams for OLs (Fig. 6a and Supplementary Data **8**)  Supplementary Dataset 8
Genes (357): COA4 TMEM98 EPB41L4A WNK3 CHCHD2 SNCG FBXW2 RPL21 USP12 USO1 TAGLN3 RAB2A SPRYD3 MED14 RPL35 RPS12 SS18 NDUFC2 EPC2 SSX2IP SNRK SLC71A2 LAMA1 SPCS1 ADAM19 SLITRK2 KIAA1328 RAP1GAP EGR1 DCTPP1 VEZT CMTM5 CMSS1 SEC62 RPL9 NDUFS6 TMSB10 ZNF208 NDUFB5 NTM PEG3 CNTLN SHC3 GPR158 COX6C SMIM26 RASGRF2 PARVA NHLRC3 ARHGAP12 RPL14 RPL7 PTPRN TUBA4A OTOGL NEFL SNX10 DNPH1 TRPC3 MMP15 GPD2 TMSB4X PLCE1 CADPS2 JARID2 MYEF2 FIBP SPRY4 HLA-DPA1 CALM1 CHST7 IMMP2L FTL REV3L H4C3 SPDYE3 CTXN1 VAV3 RARRES2 ENPP2 LDHA B3GNT7 SPATA6 TMEM258 TNFAIP6 RPL7A MSRB2 AGBL4 HES1 SAR1A SLC41A2 TIMP4 EVI5 SPCS3 MIA2 MCAM NGB OPALIN NSRP1 STRN3 NFU1 COX7C SFRP1 RANBP17 BEX3 USP31 ATL2 URI1 RNF152 FSD1L STK3 TMEM38B TJP1 OXCT1 RBFOX2 UBE2E3 HTR2C CACNA1G CALY TOMM7 BEX5 NOVA1 MAEL MTSS2 CEMIP SMIM45 AOAH TMEM9B ENPP1 PCDH8 NEFM DPH6 TRIB2 RPL8 DERA NT5DC1 GLIPR2 PLEKHH2 SRSF2 CENPP NLGN3 CCND1 SYT5 PXDN COL9A2 CRYBB2 EEF1B2 KLF3 PMP22 STUM GABRA2 COX5A H3-3B PYM1 COL9A3 RPS26 BTD USP43 CABLES1 UBL5 LCLAT1 MNDA RAD54L2 E2F3 CALM2 PTGDS HES4 CHGB UQCR11 ZNF248 ULK2 PABIR3 ZNF25 NCKAP5 BPHL KLHDC1 SST RCN2 BEX4 GAB3 ZNF26 TARBP1 COX4I1 CDKL2 ORMDL1 RSRC1 CLDN11 TXNDC15 HPCA ZEB1 CLHC1 CMTM8 SRSF6 SUDS3 NKAIN3 DDHD1 GSK3B COX5B CST3 GABRD STMN2 RPL26 CEND1 ATP1B1 ME3 BCL11A EML4 PLPPR1 GOLM1 AIG1 GPR6 LAMTOR2 PCDH15 TRAPPC2L ATP6V0E2 FBXO16 TCEAL7 TUBB RPL15 HMGXB3 MTERF1 SPRED1 THBS2 RPL3 MAP3K1 ACYP1 G3BP2 NCAN GPC2 ACTG1 TMEM18 NDUFA5 NENF JCAD FAM107B ZNF107 RASSF3 HINT1 TTPA RPE NDUFS5 GABARAPL2 CRPPA MDM4 TTC28 SORCS3 RPS27A ALMS1 SLC12A5 SMARCC1 EPM2A SNAP25 ZNF682 METRN AGFG1 PDGFRA TMEM191B KCNH8 PEX7 SUMF1 HGSNAT CAMKV DCTN3 ZNF98 CYRIB ZNF211 SLC25A13 HLCS UBE4A CASK USP24 FANCL PLPP1 TEK CLCN5 ZNF43 SCN7A DAP SCG5 RBM4 RPL41 LAMTOR5 FAM171B LPAR1 GLCE KIF16B PAMR1 TXNRD3 NDUFB10 SLC16A9 TMEM235 SYT14 BEX2 GPR82 PIGL LPAR4 NSG1 CYCS REX1BD CNTN6 TMEM80 NDUFB3 D2HGDH NPY TSTD1 ZFP36L2 LBH CAPZA1 FGF9 RCOR3 NTRK2 RPS14 CCDC102B MCM9 GNA14 NDUFS4 ZCCHC17 LUZP2 ATP1B2 RPRD1B RPS18 COXFA4 DLG2 SLCO1C1 SECISBP2 DUSP10 NKX2-2 CDKAL1 SMPD1 CDON WWC2 PLGRKT ITGB5 RPL10A SH3BGRL2 PCSK1N GREB1 ZNF407 RSPO2 ELOVL6 TRDMT1 TSPAN7 LIMA1 SLC17A8 ENOSF1 RPS7 PIAS2 GPCPD1 ZNF346 ELOB UAP1 CD63 FGFR2 PPP1R9A TMEM165 RPS3A PSD4

Column: 41467_2022_35388_MOESM10_ESM.xlsx-Venn_OPC-Unnamed_12
Caption: anatomic regions is shown in Venn diagrams for OLs (Fig. 6a and Supplementary Data **8**)  Supplementary Dataset 8
Genes (292): LMO7 PCDHGC3 SND1 VAT1L ST6GAL2 DENND11 ZNF467 ADAM28 JAKMIP1 LYSMD4 B4GALT6 PDE3B DPY19L1 SLC1A1 TMEM255B KSR2 CUX2 APCDD1 PKNOX1 NRF1 UNC5C MAML2 ABTB2 SANBR PRSS35 ANKRD20A1 SESN1 MXRA8 POU2F2 RIMS1 VRK2 DOK6 NINJ2 AMZ1 EXOSC6 RASSF8 DCAKD CMIP EXOC7 SYNPR ARMH4 RIMKLB RNF213 SYK GPR171 DNM1 PLCXD2 UXS1 TMEM63A ZNF423 FAABTP RALGPS1 ARL17A TEX2 PEG10 AMPH TBC1D4 FAM89A RSRP1 RTKN2 EHD3 TMEM50B SIRAL2 C1QTNF6 ATP11C CSF1R MFF PCYT1B KCNH1 CCSER1 COL5A1 NPL SH3PXD2B NCDN HSPA5 MAP3K3 RPS6KA2 CACNB4 MVB12B KCTD1 ATP1A2 POC1B ARHGAP24 CSF2RA KALRN EMB SCARB2 ITPR1 PTPRN2 MGAT4A IGSF9B KCNIP1 SHISA7 SYNDIG1 ABCG1 GNG12 ST6GAL1 KCNQ3 TPCN1 MYT1 SACS KHDRBS2 GRK5 SLCO2B1 GSE1 HYOU1 FAT3 RALB PHLDB1 TACC2 XKR7 DGKH CD99 GPR161 NRP1 COBL DHRS7 CLIP2 HS3ST4 SPTLC2 HS1BP3 PRKCE CGREF1 TMCC3 AXL PALD1 RAB26 SH3PXD2A HSD17B12 PLXDC2 EML1 MCTP1 C5orf63 ADGRG1 NRG2 GALNS TBC1D2B SLC35E2B FAM124A AHCYL2 SNX18 INPP4B DSE TOX ARRB1 ASB13 OLIG2 CRTAC1 TLR10 CALR TBXAS1 SPSB1 PDIA3 NPHP4 ATP11A NCK2 NOXA1 LYRM4 DUSP22 TRPM2 SULF2 MEIS1 ADAM23 CPQ CD200 SLC35D4 PPIE EVL MPPED2 GRAMD1B BDH1 AK5 TTN TTC6 RP2 EXOC6 TAFA1 ADD2 ATP8B4 ARHGAP26 CYFIP1 DSCAML1 SHANK2 RNF217 SSPN HIVEP3 GPRIN3 ACSL6 MKRN3 JAK2 RAPGEF5 CACNA1C AACS PGP ZNF469 DEPTOR FKRP ADCY6 CREM TMEM63C FADS1 HTRA1 AKAP13 TIA1 SYNPO FYB1 GPC1 TMED3 CHST8 PTPRE VWA1 NCOR2 MICAL3 CABIN1 LNX2 INHBB DENND3 CUEDC1 CTBP2 ARHGAP45 GNB4 JUP PRKCZ TAF3 ELAPOR2 PPARGC1B TLE2 ADARB1 TBC1D16 EEFSEC UGGT1 RHBDL3 PLCL1 CLVS1 ELMO1 LCP2 PJA1 RAP1GAP2 EYA1 GALNT1 HPCAL1 MYT1L FBXW7 TMEM268 SEMA6D MMP17 CAMK2B CREG1 SLC29A4 LRRC4B SH3KBP1 NBPF1 FKTN GOLGA6L9 SETD3 TBC1D14 XXYLT1 GALNT14 TSPOAP1 SMIM8 RCSD1 SLC6A1 FANCF MAGI1 ERBB3 AGPAT4 GNAI2 APBB1IP KIAA1755 LTBR PFKFB3 NXN SLC16A7 CERCAM FMNL3 OLFML3 SH3TC1 ATP2B2 SLC29A1 IQSEC1 LYSMD1 TLR5 RNASEH2B GRIK3 DCX GRIA1 ADGRB1 REEP1 BRINP2 TKT GPR63 NDST1

Column: 41467_2022_35388_MOESM10_ESM.xlsx-Venn_OPC-Unnamed_13
Caption: anatomic regions is shown in Venn diagrams for OLs (Fig. 6a and Supplementary Data **8**)  Supplementary Dataset 8
Genes (114): CCSER2 PAK5 TMEM178B ZBED1 BICC1 ZCCHC24 KCNK2 SLX4IP FIBIN SPINT2 PRELP DGKB NLN KLHL42 TGFBR1 CHLSN ZNF627 RPH3A ANKRD30BL DLEU7 DDAH1 KAT6B RCAN1 RAI14 TM7SF2 CNTN4 LIMS2 EEIG2 NTN1 SLC8A3 ZNF318 HSD11B1L PRAG1 UPP2 CX3CR1 ENOX2 PDLIM3 RHOBTB1 CCNE1 ZIC1 NECTIN1 RAPH1 STRIP2 CHKA PDXDC1 KIAA0513 ARSF TTL SETBP1 CLEC2D TMEM218 TMEM130 NCEH1 TUBB4A KLHDC10 GTF2A1 DOC2B TMEM168 TMX4 ARMCX4 SAMD12 ARHGAP22 GABBR2 ARSB PTPN5 BTBD9 PNMA6A PTDSS1 FLYWCH1 NREP SPI1 NTNG2 ASTN1 UNC13B GAS2 TMEM132B AFF2 DHRS11 CCDC171 STK39 SLC17A5 DLC1 CUX1 CBX6 ANO10 PZP DMGDH CADM4 CEP164 GSTO2 SNX29 CTSB CAMKK2 PTPRU CHCHD6 SNX24 CDKL5 TTC7B FAM86B1 PON3 KCNK1 TMEM132E RSAD2 CNTNAP4 ODF2L SYT11 SRD5A3 NEXMIF HS6ST2 CADPS CREB3L2 NKD1 COL16A1 RFLNA

Column: 41467_2022_35388_MOESM10_ESM.xlsx-Venn_OPC-Unnamed_14
Caption: anatomic regions is shown in Venn diagrams for OLs (Fig. 6a and Supplementary Data **8**)  Supplementary Dataset 8
Genes (134): ATP10B NFYC PTMA MAG AFAP1 MBP BMPR1B ITPKA SUSD1 DGCR2 CACNA2D1 CNTN5 IGSF21 CRACDL MTCL1 THSD7A EYA2 PBX3 DAB1 TRAK1 ANKFN1 COCH KIF13A DHCR7 CEP192 SLC22A15 PLP1 RASAL2 PPARG SLCO3A1 EDNRB OTULINL LANCL1 TNR ITPR2 LYN TRANK1 RPRML TNK2 NT5E GPR17 MAP2K6 ARHGAP42 PDE1A UQCC2 ENOX1 PPP1R10 CNTNAP3B NUP42 MPZL1 USP54 SUSD6 L3MBTL4 MYO16 CHST11 CA10 COL4A2 ASIC2 FABP7 AKAP12 PPP1R16B CNTNAP5 DNAJC3 GRM8 TM4SF1 TCF7L2 GLDN JAZF1 ATF7IP2 FEZ2 POLR2F DLGAP1 HYCC1 SLC4A10 NALF1 PTPRM TMOD1 KCNH5 NSF PCSK6 SLC25A48 TMEM132D KAZN PHACTR1 PPP2R2C A2M APOE CLEC14A RDH10 SIPA1L2 NKAIN4 PENK PACSIN2 HECW1 PDZRN4 VIPR2 SLC24A3 MPP7 TNS3 SCD5 ERC2 LRRC3B PADI2 PDE9A PPP1R1B BMPER ZNF678 ABTB3 MARCKS CACNA2D3 UPF3A KCNN2 WNK2 APOD LDB2 ZNF518A TMEM178A ABCA10 PDPN LRFN2 RGN SERPINB6 TSPAN9 HS2ST1 ZNF827 ALPL GABRA5 SH3TC2 GNG2 MDFI SLC25A37 C1orf21 KCNK10 SEMA6A

Column: 41467_2022_35388_MOESM10_ESM.xlsx-Venn_OPC-Unnamed_15
Caption: anatomic regions is shown in Venn diagrams for OLs (Fig. 6a and Supplementary Data **8**)  Supplementary Dataset 8
Genes (297): SOX11 PPP1R14C NRN1 ADK PTPN14 ACTB TPK1 GFRA1 SEMA5A COL19A1 BCAT1 SHISA6 STOX2 NEO1 ZNF536 BTBD3 SYN3 LAMP5 TOX3 ZBTB7C HAPLN1 SERINC5 ADAMTS6 GMDS ARPP19 NXPH1 GALNT11 UBAC2 DENND5A VSNL1 LEPROT RGS17 TUSC3 CDH13 GABBR1 CCDC122 ATP2C2 LUC7L PAK1 GRID1 OSTF1 BCL11B FRRS1L GALNT7 AGPAT5 SGCD RAB3C FNDC3B GAL3ST1 GALNT2 TMEM117 RIC1 FHOD3 GRIK4 C2orf72 PLLP MAMLD1 C12orf76 POU6F2 TRAPPC9 LY6H PLK2 DHRSX PCDH11Y VWC2 GAD2 SNCAIP WSB1 SUCLG2 SPON1 WNT7A FRMD4B LRRC28 CCDC7 NCOA3 FARS2 PRKCQ RIT2 DTWD2 CRYL1 LRP6 RPL13 NOS1AP SGCZ CDH11 SLC4A4 CACNB2 WWOX RCOR1 ABCC4 CAMK2A SVIL CCDC88C TMEM121 ETV5 PIP5K1B LRPAP1 ZFY ITM2C OSBPL10 PTPRO NEU4 THY1 SPDYE16 KIF26B CNIH3 SYNGR3 GRIN2B BRINP1 PDE1C GPC5 REPS2 STMN4 GHR LRMDA FBLN2 KCNIP4 OLFM2 CD2AP ICA1 SLC48A1 FOXN3 GALNT3 NTN4 ZFHX3 PTPN20 ANO3 OXR1 DPF3 ARHGEF28 MMD2 FAM114A1 HECW2 PCOLCE2 CDC42 ELOVL7 CRYM TACR1 CSPG5 SPDYE6 KCNS3 PCED1B MFHAS1 AGAP1 RGS9 MSH2 ANGEL1 KIF13B GALNT10 ASTN2 NCALD AUTS2 MED12L MTSS1 SLC35F6 PPP3CC UTRN CMC2 MMD MEF2C TUBA1A PARD3B CD9 ZNF521 LDLRAD4 GINS3 PLD1 RHCG C1QTNF4 DKK3 CTSO MAST3 PAPSS2 TOGARAM2 TMEM51 KCTD16 PPP2R3B GPC6 ADAMTS7 TMEM108 DOCK1 CAMK1D XYLT1 ABHD2 PCP4L1 RSU1 PTN CLSTN2 MRTFA SOX6 ARHGAP10 CACNG4 EXT1 LRRN2 ANOS1 MTMR7 ZNF385D TGFBR2 CDH4 LPIN2 LDLRAD3 EPB41L3 CDYL MGMT MITF FHIT GPR37L1 XKR4 GSAP P3H2 CACNA1E TAC1 RABGAP1L SWAP70 LHFPL6 IL1RAP LUZP1 CREB5 SYN2 ARL15 PCP4 TMEM163 HS6ST3 ADORA1 COL8A1 FGF12 PPP1R14A EML6 MOG STXBP6 PRKN ATP8A2 LAMA4 SCFD2 C1GALT1 PLCL2 GABRA4 TCF7L1 MSH3 IMMP1L PRDM5 FGF13 STOX1 PLXNA4 CIRBP NRXN3 PID1 CRACD PGRMC1 ANKS1B GAP43 STK33 GALR1 LYPD6 EMILIN2 SYT16 MOB3B ADAMTS17 LRCH1 NTNG1 CAMK4 COMMD10 SUPT3H NRGN MASP1 GSN NAALADL2 CXADR RAD51B EPHB1 PPP2R2B EPN2 BEND6 TUBB2B SDK1 ST18 LRRK1 HES5 KIAA1549L S100B SAT1 STIM1 RBFOX1 VGLL4 HMGN1 PLAT ARHGAP6 TBC1D9 BEX1 PRKCB ENTREP2 PCDH11X PTPRT PLXNA2 TTYH1 NAV2 EIF1AY

Column: 41467_2022_35388_MOESM7_ESM.xlsx-8wctx_neun_neg-name; 41467_2022_35388_MOESM7_ESM.xlsx-8wstr_neun_neg-name; 41467_2022_35388_MOESM7_ESM.xlsx-12wkctx_neun_neg-name; 41467_2022_35388_MOESM7_ESM.xlsx-12wkstr_neun_neg-name; 41467_2022_35388_MOESM7_ESM.xlsx-8wkctx_neun_pos-name; and 3 more
Caption: and cortex of the same R6/2 mouse cohort (Supplementary Fig. 6a and Supplementary Data **5**)  Supplementary Dataset 5
Genes (590): RFX1 ESRRA BNC2 ZBED2 ZNF610 SP5 HEY1 REL TLX2 NFYC RORA NKX2-3 HOXC8 PBX2 IRF7 ONECUT2 HOXB2 EGR3 ZBTB14 SCRT2 E2F3 HSF1 ZNF530 ZIC1 VSX1 ERF ZNF214 ISX PAX5 RXRB TGIF2 NFIA HSF4 TFAP4 RUNX3 POU5F1B HES5 LHX9 TFAP2E BARX2 CREB3L1 DBP IRF8 NKX2-4 SPDEF FOXA2 ZNF384 TEAD4 GSC2 BHLHA15 PAX6 CTCF SOX9 MTF1 THRA ZNF274 ZBTB33 ZNF281 NFKB1 EVX2 ZNF343 FOXP2 SOHLH2 TFAP2A TWIST1 FOXI1 HES7 GRHL1 ZNF16 EGR2 PKNOX1 TFDP1 ZNF75D ZNF454 IRF2 KLF5 TEAD3 GATA6 NHLH1 ATF4 MYBL2 HNF4A ZFP57 NR2C1 SNAI1 ONECUT1 IRF3 GATA1 NR1I3 TCF12 ETV7 ZNF417 TRPS1 SOX13 MEOX1 ELF1 TBX20 FOXK1 ZBTB18 TBX19 ISL2 TBX18 MSX1 ZNF418 BATF PKNOX2 TFAP2C NFIX NRL SP1 DLX1 MYF6 ZBTB7B SOX14 EN2 HOXB13 FOXO4 GLIS3 POU4F2 ESX1 ETV5 ZNF582 NR2F2 MAFF ZNF354A TFAP2B POU4F3 HINFP IRF5 NEUROG1 OTX2 TEF CREM HOXC12 TEAD2 DRGX GBX1 ELF3 RUNX2 ZNF143 BARHL2 OTX1 CREB1 KLF9 ZNF382 ZEB1 E2F1 NEUROG2 HOXA2 ETS2 PROP1 ZNF680 TBX5 ZNF324 LHX2 CDX1 NEUROD1 TBX3 ATF7 RHOXF1 THAP1 KLF16 BACH2 CEBPG TP63 LHX6 HOXB9 ETV2 NR3C1 HOXD10 NKX2-2 TBX15 ESR2 MEF2C TCF3 HES2 TGIF2LY RORB TBX1 ETV1 ZNF675 HOXA4 OLIG3 CDX2 HOXB8 VENTX EVX1 ZSCAN29 HNF4G MEIS2 KLF1 ETS1 SP3 HOXC4 TCF4 MYB OSR2 MEIS3 FOXF2 ARNT2 EHF SOX21 SREBF2 ZBTB26 ZNF574 HOXA10 PAX9 SCRT1 ZNF317 MSANTD3 GATA2 ETV3 FOXK2 LMX1B FOXP1 PLAGL2 GSC MLXIPL KLF6 STAT1 SRF GCM2 ZSCAN31 SOX15 MEF2B ZNF549 HEY2 UNCX TCF7 ZNF784 NR3C2 BARHL1 CEBPA SIX1 ZFP42 ZNF416 ZNF341 RREB1 HOXA7 TCFL5 PRDM1 DUXA MXI1 VAX1 POU2F3 NKX2-8 MGA DMRT3 ESRRB IRF4 POU6F1 ZFP14 NKX2-5 ZKSCAN5 SREBF1 SP2 OLIG1 FLI1 EOMES INSM1 ZNF135 HOXD12 RARA ATF2 MZF1 NKX6-2 FOXC1 ZNF211 MYOD1 SOX8 TFEB FOXN3 EBF3 ZBTB7C RBPJ NFIC PAX2 EMX1 MAZ ZNF684 NFYA FOS EGR1 DMRTC2 HES1 RARG ZIC4 MEF2D JUN HOXB5 FOXH1 TCF7L2 NFATC4 FOXD2 NR6A1 SRY HOXB4 NR4A2 HOXC10 SP9 PRRX1 ZKSCAN1 ZNF148 ZKSCAN3 RFX4 HIC2 PAX3 ZNF136 HNF1B PPARG MAFA HOXD3 HOXA6 HES6 ZNF460 VSX2 NR4A1 SNAI3 STAT3 MYC HOXC11 ZBTB7A HSF2 MYCN LBX1 PLAG1 NFATC3 HNF1A POU1F1 NKX6-3 FIGLA EN1 NFIL3 SATB1 LBX2 FOXG1 JUND KLF14 PDX1 OSR1 GLIS2 GRHL2 CEBPE FOXD3 BCL6 KLF3 FERD3L MITF TCF7L1 POU2F2 VAX2 ZNF768 BHLHE23 HOXA5 BHLHE41 ZNF410 YY2 CREB3L4 ZBTB6 ZNF682 SP8 PAX4 GATA5 SOX10 TGIF2LX RFX3 JUNB TFE3 ZNF140 KLF11 NFIB PRDM9 EBF1 CDX4 FOXO6 GCM1 CREB3 ZBTB12 ETV4 GSX2 MLX PITX2 JDP2 GATA4 HAND2 ZNF8 ZNF669 HIF1A DPRX HLF SPIB HESX1 ZNF263 EGR4 BSX MNT RORC ELK4 KLF13 ZSCAN4 GLI3 MSX2 NR1D1 MYF5 RAX2 POU3F4 SOX4 MNX1 MEF2A HOXB3 FOXE1 ETV6 RFX5 LMX1A GSX1 BARX1 ZBED1 HOXA9 CUX2 MEOX2 REST KLF4 POU3F3 DMRTA1 DUX4 MEIS1 GMEB2 ZNF701 USF2 CLOCK OLIG2 FOXC2 ELK1 PBX3 ZNF354C ZIC5 HOXD4 RFX2 E2F4 BHLHE40 E2F7 IRF6 ALX3 ZNF331 ATOH7 VEZF1 TFEC PAX1 NR5A1 NR2F6 POU2F1 ELF2 ZNF85 HOXC13 RXRG PITX3 GABPA POU3F1 PITX1 XBP1 LHX5 NFKB2 GFI1 USF1 TBXT THRB E2F8 OVOL2 FOXL1 ELF4 GLIS1 NKX6-1 ZNF707 SMAD2 ZNF449 ZNF76 HMBOX1 ATF3 HOXB7 CUX1 ZNF24 BACH1 LIN54 FOXA1 ZNF257 BCL6B ATF6 TBP HOXC9 ARGFX ELK3 BATF3 BHLHE22 SOX18 KLF17 RELB MYBL1 TBR1 ZNF189 KLF7 FOSL2 HOXB6 SMAD3 FOXP3 SOX2 NHLH2 TCF21 POU4F1 ZNF652 NR2C2 NFE2 POU5F1 SNAI2 RAX ZNF816 ZNF708 SIX2 ZNF667 HOXD11 CEBPB SPIC FOXB1 ZNF528 ZNF692 SHOX PATZ1 EMX2 ZBTB32 IRF9 PPARD ONECUT3 RFX7 CTCFL MSC NR2F1 HOXD8 TP53 NFYB MIXL1 OVOL1 POU6F2 TBX2 TBX21 ZNF740 ZNF93 FEV PROX1 HOXA1 SMAD5 IKZF1 PBX1 KLF2 FOXA3 FOSL1 CEBPD DMRTA2 MYOG RARB TBX4 MAF MAX POU3F2 SOX12 TFCP2 E2F2 SP4 ZIM3 KLF12 ASCL1 RELA E2F6 MAFK KLF10 TEAD1 PHOX2A ESR1 DLX6 PHOX2B PRRX2 NR1I2 NOTO GBX2 FOXD1 KLF15 ZNF282 TP73 HOXD9 ZNF320 NR1D2 TGIF1
